Paper: PMC7243483
Gene lists read by software from the paper's tables and supplementary files (Rummagene). Names were converted to human gene symbols, whatever the organism studied; row order is not kept.

Column: WJD-11-155.nxml--Gene_symbol
Caption: mainly involved in the maintenance of β-cell homeostasis and in the modulation of insulin metabolism[2,30,3**1**]  Subset of genetic variants and genes found to be associated with type 2 diabetes, Alzheimer’s disease and Parkinson’s disease, as well as those associated with type 1 diabetes and Parkinson’s disease[36,39,41-43,49,50]; Biological functions have been obtained from literature data[7,22,39,49,51-56] and GeneCards (https://www.genecards.org)IDEIDE/ HHEXTP53INP1TP53INP1/ NDUFAF6rs4734295NDUFAF6TOMM40BTBD16/ PLEKHA1PLEKHA1PVRL2APOC1rs12721046rs12721051rs4420638rs56131196rs66626994DNM3rs7539972ADCY5CDC123CDKN2Brs10965250rs10811661KANSL1CXCR4MAP3K14CRHR1
Genes (15): ADCY5 APOC1 CDC123 CDKN2B CRHR1 CXCR4 DNM3 IDE KANSL1 MAP3K14 NDUFAF6 NECTIN2 PLEKHA1 TOMM40 TP53INP1
